Paper: PMC6826648
Gene lists read by software from the paper's tables and supplementary files (Rummagene). Names were converted to human gene symbols, whatever the organism studied; row order is not kept.

Column: animals-09-00739.nxml--Gene_Symbol
Caption: primer sequences used for PCR and their gene bank accession numbers are listed in **Table 2**  Nucleotide primer sequences of the PCR primersABCC2CATPKM2G6PCPLCD1GAPDH
Genes (6): ABCC2, CAT, G6PC1, GAPDH, PKM, PLCD1
